Gene lists read by software from the paper's tables and supplementary files (Rummagene). Names were converted to human gene symbols, whatever the organism studied; row order is not kept.

Genes (48): ABCA1 ABCA8 ABCB11 ANGPTL1 ANGPTL3 ANGPTL4 ANGPTL8 APOB APOC4 APOE APOH CETP CYP7A1 DAGLB GALNT2 GCKR HMGCR HNF1A HNF4A INSIG2 LCAT LDLR LDLRAP1 LIPC LIPG LPA LPL LRP1 LRP4 LRPAP1 MLXIPL MVK MYLIP NCAN NPC1L1 NR1H3 OSBPL7 OSBPL8 PCSK9 PLTP PPARA PPP1R3B SCARB1 SORT1 STARD3 TRIB1 TTC39B VLDLR
Column: 12944_2017_488_MOESM1_ESM.xlsx-Sheet1-Lipid_related_gene_s
Caption: In summary, GWAS and meta-analyses have identified over **1**  SNPs in the genes with a recognized or potential role in lipid metabolism, identified to be associated with TC, LDL-C and HDL-C levels in GWAS. (XLSX 29 kb)

Genes (10): ACAA2 FEN1 GFOD2 GMPR MACO1 MADD R3HDM2 TOMM40 ZDHHC17 ZPR1
Column: 12944_2017_488_MOESM1_ESM.xlsx-Sheet1-Other_genes

Genes (105): ABO ACAD11 ADARB2 ADH5 AKT1 AMPD3 AR ARL15 ASAP3 ASIC2 ATG7 BCAM BCL2L14 BCL3 BRAP BRCA2 CCT8L2 CITED2 CLASP1 CLPTM1 CMIP CMTM6 CPS1 CR1L CSNK1G3 DLG4 DNAH11 EHBP1 ERGIC3 ESRRG EVI5 FAM117B FAM13A FN1 FRK FTO GABRR1 GPAM GPATCH2L GPR146 GRIN3A GSK3B HAS1 HBS1L HFE HPR IKZF1 ILRUN IRF2BP2 IRS1 KAT5 KCNK17 KLF14 LACTB LCT LILRA3 MAFB MC4R MTARC1 MTMR3 NAT2 NYNRIN OR4C46 PABPC4 PDE3A PEPD PGS1 PHLDB1 PLEC PXK R3HDM1 RAB3GAP1 RAF1 RAP1GAP RBM5 RORA RSPO3 SBNO1 SETD2 SIK3 SLC23A2 SLC39A8 SMIM20 SNX13 SNX5 SOX17 SPTLC3 SPTY2D1 ST3GAL4 STAB1 TAF1B TMC2 TMEM176A TMEM200A TOM1 TOP1 TRPS1 UBASH3B UBE2L3 UGT1A1 UGT3A1 VEGFA ZNF648 ZNF664 ZNF665
Column: 12944_2017_488_MOESM2_ESM.xlsx-Sheet1-Gene
Caption: identified many SNVs associated with the different serum lipid traits and hypercholesterolemia. Additional file **2**  SNVs in the genes with no recognized role in lipid metabolism, identified to be associated with TC, LDL-C and HDL-C levels in GWAS. (XLSX 16 kb)

Paper: PMC5457620
